Paper: PMC12266760 (part 4 of 4)
Source: Rummagene, which extracts columns of genes from supplementary tables. Genes are given as human symbols even where the study used another organism, and not in the table's order.

Column: ACEL-24-e70081-s008.xlsx-Linear_analysis_dAMD-2_Dry_AMD_Down
Genes (1034): AAAS, ABCB6, ABCC10, ABCC3, ABL1, ABO, ABTB2, ACADVL, ACAP3, ACIN1, ACSF3, ACTL10, ADAMTS14, ADAMTS15, ADAMTS2, ADAT3, ADCY6, ADGRF3, ADH4, ADPRHL1, AGAP6, AIFM2, AKAP17A, AKR1C1, AKT2, ALPK3, ALS2CL, ALX4, AMH, AMZ1, ANAPC2, ANGPTL2, ANGPTL4, ANGPTL8, ANKDD1A, ANKRD11, ANKRD42, ANKRD52, ANKRD9, ANKS6, ANKZF1, ANO7, AOC2, AOPEP, AP2A2, AP4S1, AP5B1, AP5Z1, APBB3, APOBR, ARAP1, ARAP3, ARFGAP1, ARFRP1, ARHGAP23, ARHGAP6, ARHGEF1, ARHGEF10L, ARHGEF11, ARHGEF17, ARID3A, ARMC5, ARMCX4, ARVCF, ASB1, ASB16, ASIC3, ASNS, ASPSCR1, ASXL1, ATAD3B, ATG16L1, ATG2A, ATG4B, ATG7, ATN1, ATOSB, ATP6V1B1, ATP8B2, ATXN2L, ATXN7L3, AVEN, AXIN1, B4GALNT4, BAHCC1, BAHD1, BAIAP2L1, BAZ2A, BCAT2, BCL2L12, BCL2L2, BCL9L, BCORL1, BCR, BDKRB1, BDKRB2, BICRA, BIN3, BIRC7, BLID, BLTP2, BLTP3A, BMP1, BORCS8, BRD4, BRD9, BRF1, BRPF3, BSDC1, BTBD19, BTBD9, C15orf62, C1orf159, C2CD2, C2CD3, C3orf52, C5AR2, C6orf163, CABIN1, CACNA1C, CACNB1, CAD, CALCOCO1, CAMTA2, CAPN13, CAPN15, CARHSP1, CBARP, CBX6, CC2D1B, CCDC142, CCDC144A, CCDC17, CCDC200, CCDC40, CCDC57, CCDC9, CCDC9B, CCNL2, CCR7, CCS, CDC25B, CDC37, CDC42BPB, CDH23, CDH24, CDK10, CDK12, CEACAM1, CEACAM19, CELF1, CENATAC, CENPO, CENPP, CENPT, CEP164, CEP250, CEP295NL, CERS3, CES2, CFAP221, CHAD, CHD3, CHFR, CHPF2, CIC, CLASRP, CLCF1, CLCN6, CLCN7, CLEC16A, CLEC4G, CLIP2, CLK2, CLSTN3, CNKSR1, CNOT12, CNOT3, CNTNAP1, COG7, COL16A1, COL25A1, COL27A1, COL5A1, COLQ, CPSF1, CRAMP1, CROCC2, CRTC1, CRYGN, CSAD, CSMD2, CSNK1D, CSNK1G2, CSPG4, CTBP1, CTC1, CTDP1, CTRL, CTTN, CUL9, CXCL6, CXXC1, CYBC1, CYP21A2, CYTH1, D2HGDH, DAB2IP, DAPK2, DAPK3, DCAF4, DDA1, DDRGK1, DDX31, DDX51, DDX56, DEF8, DENND2B, DENND4B, DEPDC5, DGAT1, DGCR8, DGKQ, DHODH, DHX34, DHX37, DHX38, DIDO1, DIO1, DIS3L2, DLG5, DLGAP4, DMPK, DMWD, DNAH1, DNAJC17, DNAJC2, DNAJC30, DNAJC5, DNASE1, DNHD1, DNMT3A, DOCK6, DOT1L, DPH1, DPH7, DRC4, DRC8, DTX2, DUOX1, DUOX2, DUS1L, DVL1, DVL3, DXO, DYNC2I1, DYRK3, DZIP1L, E4F1, EDC4, EFCC1, EHBP1L1, EHMT1, EIF2B5, EIF3C, ELL, ELMO3, EME2, EML3, ENGASE, ENTPD6, ENTREP3, EP400, EPCIP, EPN1, EPN2, EPS15L1, EPS8L2, ERICH1, EVA1B, EVC2, EVL, EXD3, FAAP100, FADS3, FAM186B, FAM193A, FAM193B, FAM20A, FAM20C, FAM219A, FAM50A, FANK1, FARP1, FASTK, FBRS, FBRSL1, FBXL18, FBXL19, FBXO10, FBXO31, FCHSD1, FEM1A, FGFR1, FHIP1B, FHIP2B, FHOD1, FLG, FMNL3, FOSL2, FOXF1, FOXK1, FRMD8, FYRD1, GABBR1, GABPB2, GABRE, GAK, GALNS, GAS1, GATD1, GCN1, GDF7, GGA1, GGA3, GGT7, GIGYF1, GK5, GLI4, GLYCTK, GMEB2, GMPPA, GNA12, GNB1L, GOLGA2, GOLGA3, GOLGA6L7, GOSR2, GP1BB, GPATCH8, GPR135, GPR17, GPR35, GRIN3B, GRIPAP1, GRK2, GRK6, GSE1, GTF2H4, GTF2IRD1, GTPBP2, GTPBP6, GYS1, HAUS5, HAUS7, HCFC1, HDAC4, HDAC7, HDHD3, HEATR3, HEMK1, HERC2, HIRA, HIVEP3, HNRNPH1, HRAS, HRNR, HSD17B1, HSF4, HTT, IBA57, IFITM10, IFRD2, IGF2BP2, IGHMBP2, IKBKE, IKZF4, IL11RA, IL17RC, IL18BP, ILKAP, INF2, ING5, INO80, INPP5B, INPP5E, INTS1, INTS11, INTS3, IP6K2, IQCE, IQCN, IRF3, IRGQ, ISY1, ITGA2B, ITGB3, ITIH3, ITPR3, JARID2, JMJD4, JRK, KANSL1, KAT2A, KAZN, KCNE1, KCNS2, KCNT1, KCTD13, KDM2A, KDM4B, KDM4E, KDM5C, KHDC4, KHNYN, KIAA0930, KIF24, KIF26A, KIF7, KIRREL1, KLC1, KLHDC4, KLHL17, KLHL25, KLHL29, KMT2B, KMT2D, KRABD4, KRI1, KRT15, KRTAP5-1, KXD1, L3HYPDH, L3MBTL2, LAMA5, LARGE1, LCAT, LDLRAD2, LEMD2, LENG8, LMNB2, LMTK1, LOXL2, LPIN3, LRFN4, LRRC14, LRRC27, LRRC37A2, LRRC4, LRTOMT, LRWD1, LTB4R, LTB4R2, LTO1, LUC7L, LURAP1, LY6G5B, LZTR1, LZTS2, MAD1L1, MAFG, MAFK, MAMDC4, MAML1, MAN2C1, MAP2K5, MAP3K10, MAP3K12, MAPK11, MAPK12, MAPK8IP3, MAPKBP1, MARK3, MAST2, MAST3, MATCAP1, MAU2, MAVS, MBD1, MBD6, MBOAT7, MC1R, MCM3AP, MDC1, MDGA1, MDM4, MDN1, MED28, MEGF8, MEIS3, METTL22, MFHAS1, MFSD12, MGAT4B, MGRN1, MIB2, MICAL1, MICAL3, MICALL1, MICALL2, MIDEAS, MIER2, MIGA2, MINK1, MKNK1, MLLT1, MLLT6, MLXIP, MLYCD, MMP25, MNMIP1, MNT, MOV10, MPRIP, MRNIP, MROH1, MRPS25, MSTO1, MTA1, MTCL2, MTCP1, MTERF4, MTHFR, MTOR, MUC20, MUC3A, MUC5B, MUC6, MUSK, MYBBP1A, MYBPH, MYH3, MYO15A, MYO15B, MYO18A, MYO19, MYO9B, MZF1, NAA40, NACC2, NADSYN1, NAT9, NAV2, NBEAL2, NBPF9, NCBP3, NCDN, NCKAP5L, NCKIPSD, NCS1, NDEL1, NDOR1, NDST1, NEB, NEIL1, NEU3, NEURL4, NFASC, NFATC2IP, NFATC4, NINL, NISCH, NLGN2, NOD1, NOL12, NOM1, NOP9, NOS1AP, NPDC1, NPHP4, NR4A1, NRF1, NSUN4, NTN3, NUDT18, NUMBL, NUP214, NUTM2A, NUTM2D, NUTM2G, NXF1, OBSCN, OBSL1, ODF2, OGFR, OLAH, OPA3, ORAI2, OSBPL7, OTUD5, P2RY11, PABIR2, PABPC1L, PABPN1, PACS2, PALM2AKAP2, PANK2, PCDHA4, PCDHGA10, PCDHGA11, PCDHGA12, PCDHGB3, PCDHGB6, PCED1A, PCGF3, PCK1, PCNT, PCNX3, PCSK7, PDE10A, PDXK, PELP1, PER1, PERM1, PEX26, PEX5, PFDN6, PGAP6, PGGHG, PGS1, PHACTR1, PHF2, PHF8, PHKA2, PHRF1, PHYKPL, PIAS4, PICK1, PIEZO1, PIGQ, PISD, PITPNC1, PKD1, PKDCC, PLAGL1, PLBD2, PLCB3, PLCXD1, PLEKHA4, PLEKHG2, PLEKHM1, PLEKHM2, PLET1, PLIN1, PLIN4, PLIN5, PLK1, PLPPR2, PLXNA1, PLXNA3, PLXNA4, PMM2, PNKP, PNPLA6, PNPLA7, POC1A, POFUT2, POLD1, POLE, POLM, POLR2F, POLR3D, POU5F2, PPAN, PPARD, PPCDC, PPIL2, PPM1F, PPP1R12C, PPP1R9B, PPP6R2, PPRC1, PRDM15, PRDM2, PRG4, PRKRIP1, PRMT7, PRORP, PROSER3, PRPF40B, PRRC2B, PRRT2, PRSS36, PRSS53, PSMG4, PSPC1, PTCD1, PTDSS2, PTPN23, PVR, PVRIG, PXN, QSOX2, QTGAL, RAB11FIP3, RAB17, RABL2A, RABL6, RAD51D, RAD54L2, RAI1, RANBP10, RANGAP1, RAPGEF3, RAPGEFL1, RASA3, RASGEF1A, RBCK1, RBM14, RBM15, RBM19, RBM28, RBM33, RBM6, RBMXL3, RBP5, RBPMS, RCN3, RECQL4, RERE, REXO1, RFT1, RFX2, RGL3, RGL4, RGS12, RGS6, RHOT2, RILPL1, RING1, RIPOR1, RIPOR3, RNASEH2C, RNF113B, RNF123, RNF148, RNF207, RNF216, RNF40, RPAP1, RPTOR, RREB1, RRP1, RSPO4, RTEL1, RTL1, RTL10, RTN4RL2, RUBCN, RUSC2, S1PR3, SACK1F, SACK1G, SAFB2, SALL4, SAMD11, SAMD4A, SARM1, SBF1, SCART1, SCGB2B2, SCO2, SCRIB, SCX, SEC16A, SELENOO, SEMA6B, SEPTIN4, SETD1A, SETD1B, SETD4, SETD5, SFSWAP, SFXN2, SGSM2, SH3BP2, SH3PXD2A, SH3RF3, SHANK3, SHC2, SHROOM1, SIDT2, SIK3, SIN3B, SIRT6, SKI, SKIC2, SLC12A7, SLC19A3, SLC22A23, SLC23A3, SLC25A34, SLC26A1, SLC26A11, SLC26A6, SLC34A3, SLC35H1, SLC36A1, SLC37A1, SLC38A7, SLC39A13, SLC45A1, SLC49A3, SLC5A9, SLC60A2, SLC66A2, SLC68A1, SLC7A6, SLC8B1, SLC9A1, SLC9A5, SLC9A8, SLFNL1, SLX4, SMAD3, SMARCD3, SMG5, SMG6, SMTN, SMTNL1, SMTNL2, SMYD5, SNAPC4, SNED1, SNRNP70, SNX8, SPACA6, SPATA12, SPATA31G1, SPATA33, SPDYE1, SPDYE5, SPEG, SPIDR, SPIN2A, SPINDOC, SPOUT1, SPPL2B, SPRED3, SPRN, SPRYD4, SPSB2, SRCAP, SRF, SRRM1, SRRM2, SRRT, SSBP4, SSU72, ST3GAL2, STAT6, STIMATE, STK36, STK40, STRADA, STRN4, STX16, STX1A, SUGP2, SULT1C2, SYMPK, SYNGAP1, SYNPO2L, SZT2, TAC4, TAF1C, TAF6, TAOK2, TATDN2, TBC1D13, TBC1D16, TBC1D7, TBCD, TBL3, TBX2, TCF25, TCIRG1, TEAD3, TECPR1, TELO2, TENT4A, TEP1, TG, THBS3, TICRR, TIMM44, TIPE1, TJAP1, TLE2, TMEM106A, TMEM120B, TMEM164, TMEM234, TMEM259, TMEM63A, TMEM86B, TMPRSS5, TMPRSS9, TNFRSF14, TNFRSF6B, TNFSF14, TNIP2, TNRC18, TOM1L2, TOP1MT, TOR2A, TPCN2, TRABD2B, TRAF1, TRAF2, TRAF3, TRAM2, TRANK1, TRAPPC12, TRAPPC14, TRIB2, TRIM11, TRIM17, TRIM3, TRIM56, TRIO, TRMT1, TRMT61B, TRO, TRPC4AP, TRPM1, TRPM4, TRRAP, TRUB2, TSC2, TSEN2, TSEN54, TSNAXIP1, TSPYL2, TTC31, TTLL3, TTYH3, TUBGCP6, TVP23C, TYK2, U2AF2, UAP1L1, UBQLNL, UBR4, UBXN11, UNC13D, UNKL, UPF3A, URB1, USB1, USP20, USP35, USP36, VARS2, VAV2, VHL, VPS13D, VPS53, VPS9D1, VTI1A, VWCE, WDR13, WDR25, WDR4, WDR59, WDR6, WDR86, WDR88, WDR90, WDR91, WHAMM, WHRN, WRAP53, WRAP73, WSB1, WTIP, XPC, XPO6, XRCC3, XYLB, YJU2B, YLPM1, YPEL4, ZBED1, ZBED4, ZBTB17, ZBTB46, ZBTB47, ZBTB48, ZBTB7C, ZC3H18, ZC3H7B, ZDHHC11, ZFAND2B, ZFHX3, ZFP41, ZFPM1, ZFYVE26, ZMIZ1, ZMIZ2, ZNF142, ZNF169, ZNF26, ZNF276, ZNF282, ZNF316, ZNF324, ZNF335, ZNF423, ZNF469, ZNF496, ZNF500, ZNF512B, ZNF513, ZNF516, ZNF517, ZNF552, ZNF580, ZNF587, ZNF587B, ZNF598, ZNF609, ZNF646, ZNF710, ZNF732, ZNF746, ZNF750, ZNF783, ZNF785, ZNF814, ZSCAN18, ZSWIM4, ZSWIM8, ZXDC

Column: ACEL-24-e70081-s004.xlsx-Categorised_Full_List-GeneSymbol; ACEL-24-e70081-s005.xlsx-Categorised_Full_List-GeneSymbol
Genes (600): ABCA2, ABCA5, ABCB9, ABL1, ABL2, ACP2, ACP5, ACVR2B, ADA, AGA, AK7, AKT1, AKT1S1, ALPK2, AMBRA1, AP1G1, AP3B1, ARL8A, ARL8B, ARSB, ARSD, ARSG, ASAH1, ATF2, ATF3, ATF4, ATF5, ATF6, ATG10, ATG101, ATG12, ATG13, ATG14, ATG16L1, ATG16L2, ATG2A, ATG2B, ATG3, ATG4A, ATG4B, ATG4C, ATG4D, ATG5, ATG7, ATG9A, ATG9B, ATP13A2, ATP6AP1, ATP6AP2, ATP6V0A1, ATP6V0A2, ATP6V0A4, ATP6V0B, ATP6V0C, ATP6V0D1, ATP6V0E1, ATP6V0E2, ATP6V1A, ATP6V1B1, ATP6V1B2, ATP6V1C1, ATP6V1C2, ATP6V1D, ATP6V1E1, ATP6V1E2, ATP6V1F, ATP6V1G1, ATP6V1G2, ATP6V1G3, ATP6V1H, BAG3, BAG4, BCL10, BCL2, BCL2L1, BCL2L13, BDNF, BECN1, BECN2, BIRC5, BIRC6, BMX, BNIP3, BNIP3L, BTRC, C9orf72, CAB39, CAB39L, CALCOCO2, CAMKK2, CAPN1, CAPN2, CAPNS1, CAST, CASTOR1, CASTOR2, CBL, CCZ1, CD1B, CD1E, CD68, CDC42SE2, CEBPB, CERS1, CFTR, CHID1, CHIT1, CHKA, CIP2A, CISD2, CLCN3, CLCN5, CLCN6, CLCN7, CLK2, CLK3, CLN3, CLN5, CLN6, CPQ, CREB1, CRTC2, CST3, CSTB, CTBS, CTNS, CTSA, CTSB, CTSC, CTSD, CTSE, CTSF, CTSG, CTSH, CTSK, CTSL, CTSO, CTSS, CTSZ, CUL3, CUL4A, CUL4B, CUL5, CYBB, DAB2, DAP, DAPK1, DAPK2, DAPK3, DDIT3, DEPDC5, DEPTOR, DGKB, DNAJC5, DNASE2, DNM1L, DOC2A, DRAM1, DRAM2, DYNLL1, E2F1, EEF2K, EGF, EGR1, EI24, EIF2A, EIF4EBP1, ELAPOR1, EPAS1, EPDR1, EPG5, ESR1, ESR2, EVA1A, FBXO7, FEZ1, FIS1, FLCN, FNBP1, FNIP1, FNIP2, FOS, FOXO1, FOXO3, FOXO4, FOXO6, FUCA1, FUNDC1, GAA, GABARAP, GABARAPL1, GABARAPL2, GALC, GALNS, GBA1, GGH, GLA, GLB1, GLYCTK, GM2A, GNS, GOLGA2, GORASP2, GPR137B, GRB10, GUSB, HCK, HDAC1, HDAC10, HDAC2, HDAC4, HDAC5, HDAC6, HERC1, HEXA, HEXB, HEY2, HGSNAT, HIF1A, HMGB1, HPS1, HPS4, HPSE, HRAS, HSF1, HSPA1A, HSPA1L, HTRA2, HYAL1, HYAL2, HYAL3, IDS, IDUA, IFI30, IGF2BP1, IKBKB, IRF1, IRGM, ITFG2, ITM2C, ITPR3, JUN, JUNB, KCNE1, KEAP1, KICS2, KPTN, KRAS, LAMP1, LAMP2, LAMP3, LAMTOR1, LAMTOR2, LAMTOR3, LAMTOR4, LAMTOR5, LARP1, LGALS8, LGMN, LIMK1, LIPA, LITAF, LMBRD1, LMX1A, LMX1B, LPIN1, LRBA, LRP2, LRPPRC, LY6G5B, MAF1, MAN2B1, MAN2B2, MANBA, MAP1LC3A, MAP1LC3B, MAP1LC3B2, MAP1LC3C, MAP3K1, MAPK1, MAPK14, MAPK3, MAPK4, MAPK8, MAPKAP1, MARCHF8, MARK4, MCL1, MCOLN1, MCOLN3, MEF2A, MFF, MFN1, MFN2, MFSD8, MIEF1, MIEF2, MIOS, MITF, MLST8, MOS, MRAS, MST1, MT3, MTDH, MTOR, MUL1, MYC, MYO6, MYO7A, NACC1, NAGA, NAGLU, NBR1, NCSTN, NEDD4, NEDD4L, NEK9, NEU1, NEU4, NFE2L1, NFE2L2, NFKB1, NIPSNAP1, NIPSNAP2, NME4, NOX4, NPC1, NPC2, NPRL2, NPRL3, NR1H4, NRAS, NRBP2, NRF1, NUAK1, OPA1, OPTN, PAQR3, PARK7, PCM1, PCSK9, PCYOX1, PDCD6IP, PEBP4, PGAP6, PGK2, PHB1, PHB2, PI4K2A, PICALM, PIK3AP1, PIK3C2A, PIK3C2B, PIK3C2G, PIK3C3, PIK3CA, PIK3CB, PIK3CD, PIK3CG, PIK3R1, PIK3R2, PIK3R3, PIK3R4, PIK3R5, PIK3R6, PIM2, PINK1, PIP4P1, PIP4P2, PLBD2, PLD1, PMAIP1, PPARA, PPARG, PPARGC1A, PPARGC1B, PPP2CA, PPP2R2A, PPT1, PPT2, PRCP, PRDX5, PRDX6, PRKAA1, PRKAA2, PRKAB1, PRKAB2, PRKACA, PRKAG1, PRKAG2, PRKAG3, PRKCA, PRKCE, PRKDC, PRKN, PRR5, PRR5L, PSEN1, PSEN2, PXN, RAB11A, RAB11B, RAB14, RAB18, RAB1A, RAB1B, RAB20, RAB23, RAB24, RAB25, RAB27A, RAB32, RAB33B, RAB34, RAB35, RAB39A, RAB3GAP1, RAB4A, RAB4B, RAB5A, RAB5B, RAB5C, RAB7A, RAB8A, RAB8B, RAB9A, RAMP2, RAMP3, RARA, RB1CC1, RELA, RELB, RFX1, RHEB, RHOQ, RICTOR, RILP, RILPL1, RNASET2, RNF13, RNF185, RNF2, ROCK1, RPS6KA1, RPS6KB1, RPS6KB2, RPTOR, RRAGA, RRAGB, RRAGC, RRAGD, RRAS, RUBCN, RUFY4, SAMTOR, SCARB2, SCOC, SCPEP1, SEC13, SEH1L, SESN1, SESN2, SESN3, SGK1, SGSH, SH3GLB1, SIAE, SIAH3, SIDT2, SIRT1, SIRT2, SIRT3, SIRT4, SIRT5, SIRT6, SIRT7, SKAP1, SLAMF1, SLC11A2, SLC15A3, SLC17A5, SLC29A3, SLC36A1, SLC38A9, SMPD1, SMURF1, SNAP29, SOX2, SP1, SPACA3, SPATA18, SPHK2, SQSTM1, SRC, SREBF1, SREBF2, STARD3, STAT1, STAT3, STING1, STK11, STK38, STK39, STRADA, STRADB, STS, STUB1, STX17, STX7, SUPT20H, SZT2, TAX1BP1, TBC1D15, TBC1D17, TBK1, TCIRG1, TECPR1, TELO2, TFE3, TFEB, TFEC, TGM2, TIE1, TLR4, TM9SF1, TMEM192, TMEM59, TMEM74, TMEM9, TNFAIP3, TOMM7, TP53, TP53INP1, TPCN1, TPCN2, TPD52L3, TPP1, TRAF6, TRIM13, TRIM23, TSC1, TSC2, TSKS, TSPAN1, TTI1, TTI2, U2AF1, UBE2D2, UBE2D3, UBE2L3, UBE2N, UCP2, ULK1, ULK2, ULK3, UNC93B1, USP10, USP11, USP15, USP16, USP25, USP30, USP35, USP7, USP8, UVRAG, VAMP3, VAMP7, VCP, VMA21, VMP1, VPS11, VPS16, VPS18, VPS33A, VPS35, VPS39, VPS41, VTI1A, WAC, WAS, WDFY3, WDR24, WDR45, WDR45B, WDR48, WDR59, WIPI1, WIPI2, WNK1, XBP1, YKT6, YY1, ZEB1, ZFYVE1, ZKSCAN3, ZNF746, ZNRF1, ZNRF2

Column: ACEL-24-e70081-s004.xlsx-Overlapped_DEGs_per_category-Overlapped_DEGs_with_categories
Genes (20): AMBRA1, ATP6V1B1, ATP6V1E1, BTRC, GRB10, HDAC4, KRAS, LAMTOR3, LGALS8, PIK3C2A, PIK3CB, PIK3R4, RPTOR, RRAGD, SAMTOR, SESN3, STK11, STRADA, SZT2, TELO2

Column: ACEL-24-e70081-s004.xlsx-Overlapped_DEGs_per_category-Unnamed_1
Genes (27): AMBRA1, ATG2A, ATG4B, BNIP3L, CDC42SE2, CUL3, CUL5, DAPK3, DYNLL1, GABARAPL2, LY6G5B, MAP1LC3B, MAP1LC3C, NBR1, NEDD4, PAQR3, PDCD6IP, PICALM, PIK3R4, RAB11A, RAB18, RAB33B, RAB8B, RNF2, SCOC, TECPR1, TLR4

Column: ACEL-24-e70081-s004.xlsx-Overlapped_DEGs_per_category-Unnamed_2
Genes (6): ATF2, CREB1, EIF2A, MAPK1, SIRT1, SIRT6

Column: ACEL-24-e70081-s004.xlsx-Overlapped_DEGs_per_category-Unnamed_4
Genes (7): AMBRA1, BNIP3L, MAPK1, MFF, SREBF1, TOMM7, UBE2D3

Column: ACEL-24-e70081-s004.xlsx-Overlapped_DEGs_per_category-Unnamed_5
Genes (26): ABCA2, ASAH1, CLN5, CTSC, DRAM2, GALC, GALNS, GLB1, IDUA, LAMP2, LGMN, LIPA, LMBRD1, MANBA, MYO7A, PGAP6, PPT1, PRCP, RAB14, RNF13, SPHK2, STX7, TECPR1, VMA21, VPS35, WDR48

Column: ACEL-24-e70081-s005.xlsx-Overlapped_DEGs_per_category-Overlapped_DEGs_with_categories
Genes (24): ATP6V0A2, ATP6V1E1, ATP6V1E2, ATP6V1G2, CASTOR1, DEPTOR, HDAC4, HRAS, IGF2BP1, MITF, MRAS, NRAS, PIK3CB, PIK3CD, PIK3CG, PIK3R1, PIK3R3, PRKAB1, PRR5L, RPS6KB2, SGK1, STRADB, TCIRG1, TFEB

Column: ACEL-24-e70081-s005.xlsx-Overlapped_DEGs_per_category-Unnamed_1
Genes (21): ATG12, ATG16L2, BCL2, BCL2L1, CAPNS1, CYBB, DAPK1, DRAM1, MAP1LC3A, MCOLN3, NOX4, PXN, RAB33B, RAB5B, SNAP29, TECPR1, TIE1, TRAF6, UCP2, ULK3, WIPI1

Column: ACEL-24-e70081-s005.xlsx-Overlapped_DEGs_per_category-Unnamed_2
Genes (11): BDNF, CEBPB, EPAS1, FOXO4, JUN, MITF, NFE2L2, STAT1, TFEB, TFEC, XBP1

Column: ACEL-24-e70081-s005.xlsx-Overlapped_DEGs_per_category-Unnamed_4
Genes (8): BAG4, BCL2L1, MCL1, MITF, RAB5B, TFEB, TFEC, TOMM7

Column: ACEL-24-e70081-s005.xlsx-Overlapped_DEGs_per_category-Unnamed_5
Genes (34): ACP5, ATP6V0A2, CD68, CTSH, CTSK, CTSS, DRAM1, EPDR1, GAA, GALNS, GLB1, HEXB, HPSE, HYAL2, IDS, LRP2, MAN2B1, MFSD8, PLD1, RAB27A, RAMP2, RILP, SLC15A3, SMPD1, SRC, STX7, TCIRG1, TECPR1, TPCN1, TPCN2, TPP1, UNC93B1, ZNRF1, ZNRF2

Column: ACEL-24-e70081-s003.xlsx-Overlap_human_RPE-cho_mouse_RPE-Overlaped_DEGs_Down
Genes (103): ACAA2, ALDH1A2, ALDH9A1, ANAPC13, AP1S2, APH1B, ARL5B, ARPP19, ATP6V1E1, ATP7A, BTBD10, CALCRL, CAV2, CCDC117, CDK7, CERS6, CGRRF1, CHML, COX7C, COXFA4, CREBL2, CYRIA, CYSLTR1, DAD1, DCAF12, DMAC1, DOCK7, EEIG2, EFCAB14, ERMP1, EVI5, FAM199X, FERMT2, FEZ2, FNBP1L, GLB1, GMFB, GNPDA1, GOLGA7, GPD2, GTF2A1, HACD2, HADHB, HINT3, HSD17B11, HSD17B12, INSIG2, ISCU, ITFG1, KIT, LTA4H, LYPLAL1, LYSET, LYSMD3, MEST, MGAT4A, MKKS, MLANA, MME, MOCS2, MOSPD1, MTMR2, MTPN, MTX3, MYO5A, NCK1, NCKAP1, NEDD1, NXT2, PIK3CB, PPP1R3B, PPP6C, RAB22A, RAB33B, RAB38, RAC1, RCBTB2, RCHY1, RIT1, RMND5A, RYBP, SACM1L, SCP2, SELENOP, SEMA6D, SGCD, SKA2, SLC18B1, SLC71A1, SMAD5, SOCS6, SPTLC2, STARD3NL, STX7, STXBP3, SUCLG1, TAF9B, TMEM106B, TMEM245, TOMM7, TRIQK, UGP2, YIPF6

Column: ACEL-24-e70081-s003.xlsx-Overlap_human_RPE-cho_mouse_RPE-Overlaped_DEGs_Up
Genes (63): AKNA, ANKRD13D, ARID3A, ASIC3, B4GALNT4, BICDL1, CCDC57, CCDC88B, CD22, CD276, CEP164, CHAD, CHTF18, CLSTN3, COL12A1, COL6A1, CROCC, CYP26B1, DOT1L, DRC4, E4F1, ENTPD6, FAM193B, GALNS, GGT7, GPC1, GPSM1, GRIPAP1, HAP1, HOOK2, INKA2, IQSEC3, ITGA10, KLC3, LAD1, MAP3K12, MAPK8IP3, MBD6, MDC1, MFGE8, MLLT6, NAA40, NLGN2, NSMF, NUP210, P3H3, PGAP6, PPL, PTP4A3, RAPGEFL1, RBM33, SATB2, SHISA6, SNAPC4, SNRNP70, SPPL2B, SPRN, SRPX2, SUGP2, THBS2, THOC5, TNC, TSPOAP1
